Paper: PMC12397487 (part 2 of 2)
Source: Rummagene, which extracts columns of genes from supplementary tables. Genes are given as human symbols even where the study used another organism, and not in the table's order.

Column: 41408_2025_1351_MOESM2_ESM.xlsx-STable_20-Unnamed_4; 41408_2025_1351_MOESM2_ESM.xlsx-STable_20-Unnamed_5
Genes (210): TET2, HIRIP3, KIF23, CARMIL1, LRRC34, BMF, IRF4, MAGI3, IL37, BANK1, GRAMD1B, BUB1, MBD3, NUPR1, PHKG2, FBRS, CALCOCO2, TAOK2, PA2G4, ACAT1, GCA, SCO2, FARP2, SLC35E3, RPLP1, TAPBPL, LTBR, PMEL, IFIH1, EOMES, ADCY3, CCK, PSENEN, CCDC71L, MIGA1, DLEU7, STN1, CFAP119, APOBR, MLKL, SP140, CD70, BBC3, KLF2, C11orf65, ATXN2L, YPEL3, CDKN2A, VIPR1, ASCL2, NPAT, LRRIQ4, PPA2, STRN4, BAK1, PRF1, UBR5, MAPK3, NPIPB9, SUFU, CDKN2B, CLPTM1L, BCL2L11, HBS1L, ZZZ3, SULT1A2, SRCAP, DNMT3A, BCL6, HSD3B7, IPCEF1, MYC, FLACC1, TYMP, MYNN, MNS1, ULK4, NPIPB8, FAP, IL27, CYP2U1, FKRP, HDLBP, ID3, NCOA5, DUSP22, SULT1A1, CLN3, EIF3C, TUFM, CFLAR, TNFSF13, VPS4B, ATP2A1, ACTRT3, TTLL6, CBX7, IGFLR1, FIMP1, FIGNL1, CASP10, SLC23A2, CD19, MDM2, RFX7, CIMAP1B, SP110, SNF8, ASXL2, RTP2, LEF1, CD86, ABCB8, TMEM219, ATG5, KLF10, CTNNB1, ALDH8A1, RFWD3, UBE2Z, RABEP2, ODF1, IRF8, DNAH11, EIF3CL, RNF40, TRAK1, ACOXL, TERT, PRKD2, ABCF2, DCLRE1B, IKZF4, INO80E, CHPF2, SAE1, FUBP1, POU5F1B, LYZL4, RAPGEF5, SEPTIN2, CMC1, RASA2, ERBB3, SP4, PRR14, CXCR5, PMAIP1, GLRX5, TPD52L2, SPNS1, KCNQ1, POGLUT3, DMRTA1, SST, SGF29, LOC112694756, NPIPB7, NCAPH2, TBX6, GLRX, PPP4C, GIP, EXO1, TP53, POT1, UQCR11, EXOC2, RPS26, CD40, ATP5MC1, FAS, JARID2, PTPN22, HHEX, DOC2A, SMARCD3, ELL2, TCF3, STMN3, LPP, ACTA2, BCL2, TLCD3B, SUOX, RAB5B, IKZF1, CDCA7L, NFIC, CASP8, DTNB, SH2B1, RPL41, KCTD13, ETS1, U2AF1L4, TEX9, GLG1, TREH, PHTF1, PHLDB1, DDX6, NPIPB6, TSPAN32, SH3PXD2A, GDF11, ATM, TNFRSF13B, C11orf21, GPR37

Column: 41408_2025_1351_MOESM2_ESM.xlsx-STable_21-Unnamed_6
Genes (247): DOC2A, LEF1, UTP4, DXO, CDCA7, XPR1, OR6C3, PPM1H, TOX2, GIPC2, LPP, BCL2, ODF1, MLKL, TYMP, U2AF1L4, RASA2, MYNN, POU6F2, MANBA, ATG5, BTN3A1, IKZF4, CCDC71L, INO80E, STK38L, NT5C1A, H4C2, SRCAP, CARMIL1, MSH5, CFAP119, FAS, RABEP2, RFWD3, PTK2, NPIPB6, DUSP22, SAMD7, ASPHD1, DTNB, CLIC1, VARS1, SMARCD3, HLCS, TAOK2, GIP, ABT1, ATF6B, SRR, WHR1, CASP10, RFTN2, TRAK1, H4C13, SENP3, ATM, EIF4A1, TLCD3B, IL37, LIN37, H2BC11, CFB, CD70, PRF1, MIGA1, BBC3, CDKN2A, SUFU, PAX5, TSBP1, MICA, EXO1, H2BC9, PARP8, LTBR, COL11A2, IFIH1, KCTD13, SULT1A1, STMN3, DLEU7, CSMD1, ITPR2, BANK1, BTNL2, H4C7, RAB5B, CFLAR, FLACC1, NPAT, CHEK2, ZBTB12, ATP2A1, LRP5, CLN3, CEP250, SLC44A4, BTN2A2, GDPD3, CHPF2, BCL2L11, C11orf21, NUP88, EIF4G1, DEPDC7, HLA-B, C2, KCNMB2, SH2B1, RFX7, ZNF385B, FIMP1, H4C8, LSM2, IGFLR1, UST, SAE1, GPR37, IKZF1, EGFL8, ALDOA, FARP2, SLC23A2, RPS6KA4, HBS1L, GRAMD1B, TP53, APOBR, TEX9, SAPCD1, LRRC34, ABCF2, MDM2, EIF2B5, PITPNB, TSR1, TMEM26, SP110, PRR14, ZZZ3, RPS26, STRN4, ULK3, CCSER1, H2BC3, HDLBP, MDGA2, AGPAT1, TET2, POGLUT3, MTCH2, SAMD5, ELL2, FAM184B, BRCA1, IPCEF1, ACTA2, GSN, PSENEN, H3C3, SP140L, JARID2, H2AC4, CBX7, ACTRT3, LRRIQ4, NEU1, TTC28, CASP8, PRKD2, SGF29, ACOXL, BTN3A2, NOTCH4, CDCA7L, IL36G, CD19, TNXB, C11orf65, SCAMP2, ULK4, HSPA1B, MAP1LC3B2, RABEP1, LRRC31, TNFRSF14, PHKG2, TUFM, SULT1A2, H3C11, EXOC2, SLC27A3, UQCR11, EOMES, PARP15, TMEM219, IRF4, H4C6, MICAL2, CD86, NCAPH2, NELFE, SP140, HSPA1L, POM121L2, NFIC, TNFRSF13B, ADAMTS14, DNAJB4, BIK, TCF3, SKIC2, CLPTM1L, VWA7, ZNF112, EHMT2, MBD3, IL27, SCO2, DDX6, NPIPB7, SUOX, ZNF322, FBRS, IRF8, CIMAP1B, SEC62, GLG1, TERT, MAGI3, KCNQ1, PPP4C, BMF, TBX6, HSPA1A, ETS1, RNF40, CELF2, CCDC88B, PPT2, DNAH11, ATXN2L, H3C2, NUPR1, INTS3, TSPAN32

Column: 41408_2025_1351_MOESM2_ESM.xlsx-STable_21-Unnamed_7
Genes (242): IRF4, TUFM, IL36G, ASPHD1, BTNL2, CELF2, ATG5, IKZF1, CIMAP1B, DLEU7, SP140L, LRRC31, BCL2, PHKG2, TERT, GDPD3, SGF29, LEF1, SUOX, FIMP1, CEP250, HLA-DRA, SMARCD3, RABEP2, RNF40, HLA-DQB1, JARID2, PARP15, EXO1, ZNF322, HLCS, ABT1, EGFL8, HLA-DPB1, LRRIQ4, FLACC1, GSN, SAE1, TAOK2, C2, BMF, SAMD7, SRR, ETS1, IGFLR1, NFIC, RASA2, ZNF385B, POU6F2, TBX6, IRF8, ACTA2, POGLUT3, HLA-B, ABCF2, CHEK2, PRR14, TSR1, ULK3, PRF1, DDX6, C11orf21, TRAK1, PAX5, ATP2A1, SLC44A4, ZBTB12, CBX7, CD86, OR6C3, COL11A2, BTN3A1, TYMP, LPP, ATM, SKIC2, MIGA1, SCAMP2, HLA-DQA1, MICAL2, SLC27A3, CLN3, ADAMTS14, PTK2, CCDC88B, FAM184B, EXOC2, NT5C1A, NCAPH2, TNXB, SP110, SULT1A2, WHR1, C11orf65, SP140, VARS1, BIK, UST, SUFU, SULT1A1, TCF3, DNAJB4, CFAP119, GIP, EIF4G1, ACTRT3, MDM2, HBS1L, SRCAP, SAPCD1, EIF2B5, STK38L, EOMES, NPIPB6, STMN3, PPM1H, PSENEN, BANK1, TP53, HLA-DRB1, FARP2, EIF4A1, BBC3, SLC23A2, CDCA7L, BCL2L11, POM121L2, CCSER1, TMEM26, CFLAR, CDKN2A, PRKD2, BRCA1, MAGI3, VWA7, ZZZ3, PPP4C, CHPF2, MICA, FBRS, GIPC2, MSH5, DXO, INO80E, KCNQ1, RABEP1, H4C8, IL27, IKZF4, CSMD1, TEX9, CD70, SEC62, MTCH2, NPIPB7, NOTCH4, DNAH11, HLA-G, RFX7, CLIC1, IFIH1, GLG1, TMEM219, HLA-DPA1, DTNB, ATF6B, CARMIL1, LRRC34, LTBR, RFWD3, BTN3A2, DEPDC7, EHMT2, NUPR1, ZNF112, LIN37, ALDOA, SENP3, ATXN2L, INTS3, TOX2, RAB5B, CASP10, TSPAN32, CDCA7, BTN2A2, CLPTM1L, PARP8, AGPAT1, DOC2A, ODF1, SH2B1, NPAT, CCDC71L, ULK4, HDLBP, MANBA, DUSP22, IL37, UQCR11, MYNN, RFTN2, ACOXL, HSPA1B, GPR37, TET2, TTC28, KCNMB2, IPCEF1, CASP8, PITPNB, MBD3, MLKL, RPS26, HSPA1L, H2BC11, NUP88, TNFRSF14, STRN4, ELL2, KCTD13, APOBR, PPT2, FAS, UTP4, TNFRSF13B, MDGA2, LSM2, TSBP1, CD19, RPS6KA4, GRAMD1B, CFB, HSPA1A, LRP5, ITPR2, SAMD5, XPR1, U2AF1L4, NELFE, NEU1, TLCD3B

Column: 41408_2025_1351_MOESM2_ESM.xlsx-STable_22-Unnamed_7
Genes (421): ZNRF3, XBP1, TNFSF14, AK5, DDAH2, HLA-DRB1, NEDD4, SRCAP, APOM, TCL1B, PCGF6, FLOT1, GDPD3, ZFP90, ACTRT3, BBC3, PRR14, ZFP57, SEPTIN2, THBS1, STAT2, ATF6B, PTGFR, AHI1, DDR1, IL27, CUL5, TMEM176A, LST1, NT5C2, IER3, ATP2A1, C11orf65, APOBEC3G, CASP10, CBX6, PAPSS1, H2AC6, KAT8, H2BC12, APOBEC3H, ZNF322, HLA-DQB1, MICA, SLC39A1, ARHGAP33, HLA-DRA, PRSS16, DGLUCY, FKRP, TP53, TRIM8, MERTK, IGFLR1, PRRC2A, TBX6, H2BC11, FAS, ACAT1, EXOC2, C4B, BCL2L11, APOBEC3C, NFKBIL1, BAG6, PARP15, HSPA1B, POGLUT3, RNF41, DTX3L, ITGAD, C2, CSNK2B, PLAAT3, NPAT, RBMS2, STX4, ZDHHC7, IKZF1, STMN3, ZBTB32, ELOA, FLI1, GABBR1, MAP1LC3B2, SLC27A3, UBE2Z, TRAK1, RPS26, ITPR3, TNKS2, INO80E, PARP9, COX4I1, NFIC, PLCH2, PSENEN, BTN3A1, TRIM26, SULT1A2, MMP24OS, PPP4C, PRXL2B, BZW1, SCIMP, ZNF668, TMEM176B, ZNF391, TCF3, DDX39B, ABT1, NCAPH2, ZNF771, U2AF1L4, CALCOCO2, C1QTNF4, CYP2U1, PIGK, GPR160, GLRX, ACTR1A, ERAP2, TNFSF12, JAM2, BAK1, ACTA2, PPA2, ELL2, NUP107, HCLS1, TTC34, PAX5, CD68, EIF3CL, SCO2, PASK, MMEL1, TMEM160, SH2B1, TUFM, PSD4, TERF2, NCR3, CCDC9, CISD2, MRPL21, PRKD2, ESYT1, TRIM27, PRRT1, HLA-DPA1, ATP5MC1, FBRS, USF1, APOBEC3D, HLA-E, MYNN, NDUFS8, UBR5, PITPNB, GABARAPL1, H4C8, LY6G5C, MVP, RFX7, CYP21A2, STRADB, BAZ1A, C11orf21, CD81, FKBPL, NOTCH4, HLA-DQB2, SGPL1, ALDH8A1, CCDC117, HLA-DOB, TTC28, ARCN1, BMF, BTN3A3, VWA7, LIPA, CCHCR1, SLC1A5, DNMT3A, SCAND1, EXPH5, DCTPP1, AGER, RPS6KA4, ATXN2L, PANK4, PPIL3, NT5C1A, UQCC1, CHPF2, RAB5B, ATP5MK, TMEM219, ITGAL, HOXB2, ITPRIP, BORCS7, BCKDK, HLA-DMB, HLA-DQA2, TTLL12, NUP160, NUDT2, TRPC4AP, CLEC12A, TMEM237, EIF3C, CLDN7, HLA-DQA1, DNAH11, STRN4, RAB8A, POLR1H, ZSCAN26, RABEP2, TSPAN32, TMED6, GRAMD1B, FCRL3, HSD3B7, CLN3, ZC3H4, SLC35E3, COPS3, HLA-C, PSMB9, PLCB3, RNF40, SKIC2, CLEC1B, SEC62, PGBD1, CCDC88B, ZCCHC7, MLKL, MYL6B, APOBR, MAPK3, ZSCAN9, RPS6KA5, SGF29, S100A13, AAR2, CDIPT, CLPTM1L, SP140L, MED13L, HSCB, DTNB, IRF4, CD6, BTN2A2, NT5M, KCTD13, SBK1, CARMIL1, TAOK2, RNF5, NPIPB6, AS3MT, GDF11, HLA-G, BTN2A1, HLA-B, COX6B1, SLK, CDCA7, ASCL2, POU5F1, UQCR11, HDLBP, SLC17A3, FIGNL1, NPIPB12, XPO6, HSPBAP1, CPNE1, H2BC5, SLC49A4, SUOX, MSH5, LEF1, IKZF4, LIN37, PRSS36, PIGP, FUBP1, CDKN2A, LY6G5B, PPP1R14B, TRMT112, HLA-DRB5, TRIM10, CMC1, YPEL3, HSD17B8, HSPA1L, GINS2, ING5, RABEP1, HLCS, ZNF689, HMGN4, GPANK1, GSTO1, KLRD1, PRDX5, PPT2, TYMP, BAD, HLA-DOA, SP140, CD70, C4A, ZNF785, NEU1, AGPAT1, VARS2, H1-2, CHEK2, SLAMF7, SLC23A2, FUCA1, SAE1, SH3PXD2A, GPR137, SNTB2, PPP1R11, RFWD3, PAX8, ZSCAN16, AKAP12, MICB, ATP1B2, ULK4, HHEX, PDGFB, HLA-DPB1, NFKBIA, CFAP119, RNF39, ERBB3, CXCR5, CLEC7A, CFLAR, HLA-F, TRIM38, ITGAX, HLA-A, STAMBPL1, LTBR, SRP54, PHLPP1, MYB, RING1, CPM, ZNF184, MPZ, BANK1, TNF, ULK3, ZNF165, PBX2, CLMB, DHX34, ARL3, ZKSCAN4, CBX7, TOMM40L, ACOXL, IL23A, TSPO, NUPR1, DNAJC27, TCF19, GMEB2, ITGAM, HBS1L, SP110, COL11A2, PPP2R3C, BTN3A2, EOMES, INAFM1, CLEC12B, SUFU, RASA2, CASP8, NLGN2, EDEM2, SETD1A, PDF, PLD2, TAP2, MRPL39, CORO1A, SULT1A1, POLR1E, TNFRSF13B, VEGFB, NEXN, TNFRSF14, TRAPPC4, CEP250, NIP7, SCAMP2, CDCA7L, TNXB, MDM2, DNAJC14, ID3, SPNS1, FLACC1, CD5

Column: 41408_2025_1351_MOESM2_ESM.xlsx-STable_22-Unnamed_8
Genes (431): SP140, APOBEC3G, C11orf65, CD5, CFLAR, BCL2L11, PRORP, STX4, GDPD3, RASA2, ALDH8A1, ULK4, UBE2Z, ZNF184, C1QTNF4, UBR5, BTN3A3, ZSCAN16, STMN3, NIP7, CCDC88B, PANK4, PSD4, JAM2, PTGFR, PIGK, CBX6, HLA-E, DNAJC14, PARP9, GPR137, RABEP2, PDGFB, EIF3CL, C4B, PARP15, HLA-DRB1, C2, CLMB, GABBR1, GRAMD1B, NFKBIA, BCKDK, MED13L, XPO6, CPNE1, KLRD1, KCTD13, HLA-DMB, TRIM8, CPM, MERTK, ID3, HHEX, BAD, NUP107, CLEC1B, MYL6B, TAOK2, TMEM219, PPP1R11, ZDHHC7, CDKN2A, TERF2, ZBTB32, PLD2, SH3PXD2A, FUCA1, TRMT112, CBX7, HLA-DQA1, CLN3, RFWD3, NCR3, H4C5, DTX3L, NDUFS8, CLEC7A, PRSS36, H4C8, TRAK1, BAZ1A, FKRP, GINS2, FUBP1, SEC62, U2AF1L4, DHX34, TRIM10, RPS6KA5, SULT1A2, C11orf21, RPS26, CHPF2, GPR160, FCGR2C, TCF19, ITPR3, NUDT2, HSPA1B, TOMM40L, SRP54, HLCS, BTN2A2, PRDX5, ATP5MC1, NFKBIL1, SLC1A5, SBK1, AKAP12, RING1, PPA2, CLEC12B, ERAP2, RAB5B, SUOX, MVP, HFE, NT5C2, LIPA, SETD1A, TRPC4AP, RABEP1, MRPL39, LIN37, HLA-DQA2, TCF3, CLPTM1L, MSH5, CMC1, UQCC1, MYNN, BTN2A1, CD70, STAT2, SCO2, ITGAD, ARL3, NEXN, RBMS2, MICA, HDLBP, RNF40, H3C6, RNF5, ZNRF3, IER3, HLA-B, ITGAM, SLC39A1, ACAT1, COL11A2, CALCOCO2, GSTO1, CLEC12A, CCDC117, H2BC12, DTNB, TUFM, TNFSF14, LTBR, MICB, TMED6, PPP1R14B, VARS2, ACTR1A, BBC3, IKZF1, NT5M, IKZF4, BAK1, APOBEC3D, MPZ, AHI1, CDCA7L, COX6B1, DGLUCY, NPIPB3, BMF, ESYT1, CUL5, CSNK2B, SLC23A2, PAPSS1, ZNF785, ZNF322, PRR14, STRN4, TNFSF12, GMEB2, APOBEC3C, SLC35E3, SLC49A4, RFX7, PITPNB, AS3MT, INAFM1, H4C12, HSPBAP1, SCAMP2, FKBPL, TSPAN32, ITPRIP, KMT2B, HLA-A, S100A13, CXCR5, EDEM2, CDCA7, DCTPP1, POU5F1, ATXN2L, MMEL1, TRIM26, YPEL3, ARHGAP33, ATF6B, PDF, TTC28, LST1, SRCAP, ACTRT3, KAT8, HOXB2, HCLS1, TNF, TRAPPC4, SCIMP, CFAP119, ATP1B2, PRSS16, MYB, H2BC5, SKIC2, ATP2A1, ZNF689, PPT2, SLAMF7, CD81, MMP24OS, CORO1A, H1-2, ZC3H4, TSPO, GPANK1, APOM, IGFLR1, BZW1, TMEM176B, CASP8, ULK3, ZFP90, CCDC9, ABT1, NPIPB6, GDF11, CDIPT, FCRL3, ZSCAN9, FLOT1, NEDD4, TRIM38, CYP21A2, SP140L, PGBD1, ELL2, H2BC11, CYP2U1, BAG6, RAB8A, TTC34, GLRX, UQCR11, EIF3C, CEP250, NFIC, MRPL21, TRIM27, PAX8, CISD2, SPNS1, PRXL2B, PPP4C, APOBEC3H, HMGN4, ACTA2, NLGN2, HBS1L, PIGP, CD68, DNMT3A, CLDN7, LEF1, FLACC1, PPIL3, C4A, HLA-DOB, PASK, ARCN1, TNXB, ITGAL, FAS, NPAT, SH2B1, H2AC6, BANK1, LY6G5C, MAPK3, STRADB, PAX5, GABARAPL1, ZNF771, HSD17B8, SEPTIN2, PHLPP1, NCAPH2, NT5C1A, H3C2, RPS6KA4, CARMIL1, ELOA, NPIPB7, HLA-DQB1, CLECL1, SUFU, DNAH11, SGF29, NOTCH4, COX4I1, DNAJC27, PLCH2, HSCB, NUPR1, ING5, ZKSCAN4, SCAND1, HLA-DRA, EXPH5, PRRT1, SNTB2, HLA-DOA, VEGFB, ERBB3, HSPA1L, TNKS2, TBX6, SULT1A1, FLI1, EXOC2, PBX2, NUP160, HLA-DPA1, HLA-C, TNFRSF14, CD6, PRKD2, PRRC2A, TMEM176A, HLA-G, HLA-DQB2, AK5, SLC17A3, SLK, TMEM160, USF1, HLA-DPB1, VWA7, PLAAT3, TYMP, DDR1, ZFP57, BTN3A1, POLR1E, POLR1H, BTN3A2, AGPAT1, TTLL12, POGLUT3, SLC27A3, LY6G5B, TNFRSF13B, PPP2R3C, FBRS, ZNF165, ACOXL, ITGAX, RNF41, ZCCHC7, TMEM237, IRF4, PCGF6, STAMBPL1, PLCB3, SGPL1, HLA-F, COPS3, SAE1, MDM2, BORCS7, HLA-DRB5, ASCL2, AGER, H2AC8, ZNF391, CCHCR1, ZNF668, EOMES, TAP2, BOLA2B, NEU1, HSD3B7, PSMB9, SP110, CASP10, RNF39, FIGNL1, IL27, INO80E, AAR2, XBP1, ATP5MK, IL23A, CHEK2, THBS1, MLKL, TCL1B, DDX39B, PSENEN, APOBR, TP53, DDAH2

Column: 41408_2025_1351_MOESM2_ESM.xlsx-Stable_23-Unnamed_15
Genes (95): GLG1, BBC3, TNFRSF13B, GRAMD1B, IFIH1, RASA2, SEPTIN6, TCF3, DPP10, CBX7, MECOM, IRF4, ZNF184, BCL2, LRRC31, AK5, C11orf21, NCAPG, TERT, HHEX, CASP8, PRF1, PITPNB, LEF1, MAP1LC3B2, BCL2L11, SP140, PMAIP1, CD70, BANK1, RFWD3, IRF8, EXOC2, MYB, SRCAP, SLC23A2, DTX1, PRKD2, SAMD7, ID3, DNAJB4, HLA-DRA, CARMIL1, EOMES, FAS, SCO2, POU5F1B, GPR160, EXO1, SMARCD3, MYC, ACAT1, TLE3, HLA-DQA1, TEX9, NT5C1A, ERBB3, DTNB, CD86, CCDC71L, DDX6, ACOXL, AZIN1, ACTR3, GLRX5, ZNF322, MYNN, LRRC34, NFIC, IPCEF1, TET2, DLEU7, MAPK3, DMRTA1, SP110, ULK4, ETS1, SP100, BMF, CDKN2A, ELL2, IL36G, DNAH11, CD19, POGLUT3, TP53, LPP, CDCA7, HSPA8, TTC28, CXCR5, HLA-DPB1, KCNQ1, CD5L, JARID2

Column: 41408_2025_1351_MOESM2_ESM.xlsx-Stable_23-Unnamed_19
Genes (70): POU5F1B, TAOK2, TET2, CCDC71L, SLC23A2, CD86, GRAMD1B, TYMP, BANK1, IPCEF1, TERT, SUOX, ELL2, IL37, HDLBP, KLF2, TNFRSF13B, CD40, IRF8, DDX6, EOMES, BCL6, CBX7, GLRX5, MYC, IL27, CMC1, JARID2, BMF, CD70, CHEK2, SP140, BAK1, TCF3, RPLP1, LPP, DTNB, PMAIP1, BCL2, ODF1, HHEX, RFWD3, RNF40, DLEU7, MYNN, C11orf65, RFX7, FUBP1, ETS1, DNAH11, PSENEN, CASP10, IFIH1, EXO1, IRF4, HBS1L, SAE1, CARMIL1, ID3, TNFSF13, LEF1, C11orf21, ULK4, SMARCD3, BCL2L11, ACTA2, RASA2, CDKN2A, PRF1, NFIC

Column: 41408_2025_1351_MOESM2_ESM.xlsx-Stable_23-Unnamed_22
Genes (29): CD70, ULK4, SEPTIN6, CHPF2, HBS1L, BMF, RFX7, CLPTM1L, PAX5, PSD4, CDCA7, EOMES, FLI1, UQCR11, CDCA7L, LEF1, HHEX, FUBP1, RASA2, UBR5, PITPNB, TNFRSF13B, BANK1, SLC23A2, NT5C1A, NFIC, RFWD3, ACAT1, ELL2

Column: 41408_2025_1351_MOESM2_ESM.xlsx-Stable_23-Unnamed_24
Genes (51): LPP, MAP1LC3B2, FAM184B, TNFRSF13B, HBS1L, SLC23A2, C11orf21, PRF1, CBX7, DDX6, BMF, TET2, RASA2, CDKN2A, LEF1, SAMD7, IFIH1, TCF3, DLEU7, PSENEN, EXOC2, PRR14, SP140L, ETS1, RFWD3, ABCF2, EXO1, CDCA7, CD86, IL36G, SAE1, SCO2, ATM, CARMIL1, ULK4, EOMES, DOC2A, IPCEF1, ELL2, TTC28, JARID2, SP140, CD70, RFX7, BANK1, PAX5, CASP10, DTNB, NFIC, NT5C1A, STRN4

Column: 41408_2025_1351_MOESM2_ESM.xlsx-Stable_23-Unnamed_26
Genes (93): TET2, DTX1, SP140, GLRX5, PRF1, CDCA7, BMF, CARMIL1, BCL2, HSPA8, KCNQ1, DTNB, DPP10, SCO2, PSENEN, IL36G, TERT, ACAT1, DLEU7, TLE3, MYNN, CDKN2A, EXO1, NCAPG, NT5C1A, PMAIP1, C11orf21, DNAH11, LPP, PRR14, TTC28, CD70, CD86, ELL2, IFIH1, CD40, IRF8, FAS, IRF4, MAPK3, CASP10, SAMD7, GPR160, BCL2L11, LEF1, POU5F1B, SMARCD3, PRKD2, CCDC71L, DMRTA1, PITPNB, FUBP1, GRAMD1B, MYB, SEPTIN6, KLF2, INTS3, LRRC34, MYC, PAX5, ZNF322, CBX7, RFWD3, MAP1LC3B2, TEX9, MECOM, TNFRSF13B, IPCEF1, DDX6, RASA2, EOMES, ZNF184, ID3, ATXN2L, ACTR3, DNAJB4, BANK1, ULK4, TP53, JARID2, CD5L, SAE1, AZIN1, HHEX, SLC23A2, EXOC2, NFIC, ETS1, POGLUT3, TCF3, SP110, ERBB3, LRRC31

Column: 41408_2025_1351_MOESM2_ESM.xlsx-Stable_23-Unnamed_27
Genes (28): SP140, CDKN2A, AK5, EXOC2, SP110, BBC3, IRF4, RFX7, CD19, RAB8A, ACOXL, TYMP, FCRL3, CASP8, CDCA7L, ABCF2, CXCR5, GRAMD1B, CHEK2, ACTA2, FUBP1, MYC, TTC28, RAB5B, HBS1L, C11orf21, FAM184B, CLPTM1L

Column: 41408_2025_1351_MOESM2_ESM.xlsx-STable_24-Unnamed_5; 41408_2025_1351_MOESM2_ESM.xlsx-STable_24-Unnamed_6
Genes (129): EXOC2, IL36G, TTC28, PRF1, CDKN2A, LEF1, TLE3, RFX7, MYNN, RFWD3, MYC, SP140L, JARID2, ZNF184, BANK1, TCF3, SAE1, HHEX, RAB8A, IL37, FARP2, LPP, ID3, CD40, TP53, HSPA8, IPCEF1, CD70, TERT, PRKD2, TET2, TAOK2, CDCA7L, TEX9, POGLUT3, SAMD7, IFIH1, FAM184B, MAPK3, CHEK2, CBX7, ODF1, AZIN1, BCL2, CD5L, CASP8, CARMIL1, SLC23A2, C11orf21, CD19, CCDC71L, CD86, ATM, BBC3, HBS1L, NCAPG, ABCF2, NT5C1A, ACTRT3, PMAIP1, RAB5B, SP140, ACAT1, FUBP1, RASA2, DNAJB4, POU5F1B, HDLBP, INTS3, STRN4, CDCA7, FAS, LRRC31, UBR5, PSENEN, IRF4, ACTR3, DTX1, SP110, ATXN2L, DMRTA1, LRRC34, PAX5, AK5, MLKL, DDX6, DNAH11, DOC2A, ZNF322, GRAMD1B, ERBB3, GPR160, GLRX5, MYB, GLG1, BMF, EXO1, ETS1, PITPNB, SEC62, CASP10, TNFRSF13B, RNF40, SMARCD3, MAP1LC3B2, MECOM, PSD4, ELL2, ACTA2, PRR14, EOMES, PAX8, DLEU7, SCO2, SRCAP, NFIC, TYMP, SEPTIN6, DPP10, BCL2L11, CXCR5, CLPTM1L, DTNB, FCRL3, IRF8, KLF2, ACOXL, ULK4, KCNQ1

Column: 41408_2025_1351_MOESM2_ESM.xlsx-Stable_27-Supplementary_Table_27_Drug_gene_interaction_DGI_results_from_DGIdb_for_mapped_genes
Genes (49): ACAT1, CXCR5, IL37, BCL2L11, PSENEN, ERBB3, ACTA2, CASP8, CDKN2A, CD86, SLC23A2, TERT, TNFRSF13B, TAOK2, TP53, FARP2, CD40, CASP10, PRF1, SAE1, EOMES, MECOM, FAS, GLG1, ATM, KCNQ1, MLKL, HSPA8, PMAIP1, MYC, PAX5, MAPK3, PAX8, CD70, TYMP, CD19, CHEK2, TLE3, MYB, EXO1, PRKD2, NT5C1A, DTX1, DDX6, TET2, BCL2, DTNB, CD5L, GRAMD1B

Column: 41408_2025_1351_MOESM2_ESM.xlsx-STable_28-Unnamed_5
Genes (43): MYB, MECOM, FAS, SAE1, CXCR5, CHEK2, MAPK3, CD5L, ERBB3, IL37, TLE3, BCL2L11, MYC, CASP8, CD86, NT5C1A, TET2, CDKN2A, GLG1, PAX8, FARP2, TYMP, DTNB, EOMES, ATM, TP53, PRKD2, HSPA8, BCL2, CD19, ACTA2, KCNQ1, EXO1, SLC23A2, PRF1, CD40, TERT, PMAIP1, ACAT1, DTX1, PSENEN, CD70, CASP10

Column: 41408_2025_1351_MOESM2_ESM.xlsx-Stable_30-Unnamed_5
Genes (15): TP53, CD40, PSENEN, CHEK2, KCNQ1, CD70, CD19, TYMP, MAPK3, CASP8, HSPA8, CD86, BCL2, ERBB3, TERT

Column: 41408_2025_1351_MOESM2_ESM.xlsx-Table_2-Unnamed_8
Genes (19): CD86, PRF1, RASA2, EXO1, IFIH1, INTS3, NFIC, TET2, CDCA7, ELL2, CBX7, PAX5, MYNN, RFWD3, DNAJB4, LPP, ETS1, SP140, PSENEN
